Gene lists read by software from the paper's tables and supplementary files (Rummagene). Names were converted to human gene symbols, whatever the organism studied; row order is not kept.

Genes (8): GFAP, MOG, TPPP, MBP, MAG, CD68, NFASC, MINDY4
Column: 401_2013_Article_1116.nxml--Antibody; 401_2013_Article_1116.pdf-2-Antibody
Caption: Sections were deparaffinized twice with xylol substitute (XEM) (Fluka analytical, Germany) for **2**  Antigen retrieval and primary antibodiesAQP-1AQP-4C9neoCD68GFAPIgMBPNFPLPMAGTPPP/p25MOG

Paper: PMC3661909
